Source: Rummagene, which extracts columns of genes from supplementary tables. Genes are given as human symbols even where the study used another organism, and not in the table's order.

Genes (9): ABHD11, BDH1, DDX49, EGFR, GTPBP3, MRM1, RBM28, USH1G, USP49
Column: TCA-14-1492.nxml--Variables_not_in_the_equation
Caption: that are associated with lymph node metastasis, we constructed a four‐step screening procedure (Figure **1**)  Nine genes were found to be associated with lymph node metastasisVariablesDDX49USH1GMRM1RBM28USP49BDH1EGFRABHD11GTPBP3AgeGenderHistologyT‐stageOverall statistics

Paper: PMC10234778
